Paper: PMC4206434
Gene lists read by software from the paper's tables and supplementary files (Rummagene). Names were converted to human gene symbols, whatever the organism studied; row order is not kept.

Column: pone.0110774.s003.docx-0-Unnamed_0; pone.0110774.s002.docx-0-Unnamed_0; pone.0110774.s001.docx-0-Unnamed_0
Caption: temperature, and hormones in all environmental conditions are presented in Tables S1, S2, and **S3**  Pearson's correlation coefficients from exercising in SHIV condition. (DOCX)  Click here for additional data file
Genes (14): CXCL10 CCL2 IL2 FGF2 IL10 IL4 VEGFA IL17A IL7 IL9 IL1RN IL15 IL6 IL5
